Paper: PMC11615376
Source: Rummagene, which extracts columns of genes from supplementary tables. Genes are given as human symbols even where the study used another organism, and not in the table's order.

Column: 41392_2024_2037_MOESM2_ESM.pdf-9-RP
Genes (6): AMD1, CS, ERG, LRP5, NAMPT, PLXNA2
